Paper: PMC11139994
Source: Rummagene, which extracts columns of genes from supplementary tables. Genes are given as human symbols even where the study used another organism, and not in the table's order.

Column: 41467_2024_48220_MOESM6_ESM.xlsx-Supplemental_Figure_7-Unnamed_1
Genes (71): ABHD11 ACOT1 RBBP9 ACOT6 PAFAH1B3 FAM135B BCHE AIG1 TPP2 LCAT PNPLA6 FASN DPP8 CTSA PAFAH2 LACTB APEH ABHD17C IAH1 ABHD17B HTRA1 ABHD14B PNPLA7 ABHD6 ABHD3 PREPL ABHD16A PLA2G4E PLAT SERAC1 ESD DPP7 LYPLA2 DDHD1 ACOT2 LPL ABHD13 PARL QRSL1 ABHD17A LIPE DPP4 ABHD4 ABHD2 PGAP1 NCEH1 PPME1 DDHD2 ACHE ABHD10 PRCP PPT2 PNPLA8 OVCA2 LYPLAL1 FAAH DAGLB DPP9 HTRA2 ABHD12 PAFAH1B2 PREP GLS LYPLA1 MGLL PLA2G6 DAGLA PLA2G7 SCPEP1 PLA2G15 PLA1A

Column: 41467_2024_48220_MOESM6_ESM.xlsx-Supplemental_Figure_7-Unnamed_10
Genes (69): ESD ABHD1 ACOT1 LYPLAL1 ABHD12 PREPL ACOT2 PAFAH1B2 FASN PGAP1 IAH1 PPT2 PAFAH2 FAM135A ABHD14B OVCA2 LACTB ABHD6 ACHE SCPEP1 ABHD16A ACOT4 ABHD17A PAFAH1B3 TPP2 ACOT6 ABHD17C LYPLA1 PPME1 PLA1A APEH ABHD10 FAAH ABHD2 AFMID DPP9 PNPLA8 LPL ABHD3 PLA2G7 PLAU NCEH1 PNPLA6 HPN ABHD17B DPP4 LYPLA2 AIG1 DPP8 CTSA HTRA2 ABHD4 PRCP PLA2G15 ABHD11 AADAC PARL RBBP9 DPP7 AOAH PREP LIPE TMPRSS2 LCAT LIPC MGLL DAGLB PNPLA7 HTRA1

Column: 41467_2024_48220_MOESM6_ESM.xlsx-Supplemental_Figure_7-Unnamed_19
Genes (63): PNPLA6 DPP4 BCHE LYPLAL1 APEH DPP8 PARL ABHD10 PGAP1 CMA1 ABHD17A PREPL PRCP OVCA2 ABHD11 CTSA PLB1 ABHD17B PLA1A PNPLA7 ABHD12 ACOT2 FAP PPME1 LIPE LIPG PREP FASN IAH1 CFI SIAE FAAH ABHD4 TPP2 DPP7 LYPLA1 ACOT4 PLA2G7 RBBP9 PLA2G15 LYPLA2 LCAT AADAC ABHD6 ESD PNPLA8 PAFAH1B2 C1RL CPVL CES5A PAFAH1B3 LACTB ACOT1 HTRA1 DPP9 ABHD2 LPL MGLL TPSB2 PAFAH2 ACOT6 NCEH1 ABHD14B
